Paper: PMC12216111
Gene lists read by software from the paper's tables and supplementary files (Rummagene). Names were converted to human gene symbols, whatever the organism studied; row order is not kept.

Column: 41598_2025_7839_MOESM1_ESM.docx-1-SAMPLE_NOS
Genes (13): PSMD1, RPS13, RPS15, RPS16, RPS17, RPS18, RPS19, RPS20, RPS21, RPS23, RPS24, RPS25, RPS5
